Paper: PMC8091016
Source: Rummagene, which extracts columns of genes from supplementary tables. Genes are given as human symbols even where the study used another organism, and not in the table's order.

Column: AEM.03017-20-s0002.xlsx-Processed_data-Unnamed_8; AEM.03017-20-s0002.xlsx-Processed_data-Unnamed_101
Caption: Supplemental file 3
Genes (6): BAG6 C3 C6 C9 CLIC1 ZBTB22

Column: AEM.03017-20-s0002.xlsx-Processed_data-Unnamed_120; AEM.03017-20-s0002.xlsx-Processed_data-Unnamed_138
Caption: Supplemental file 3
Genes (5): CENPX F12 TWF1 USE1 ZBTB22
